Paper: PMC11357412
Gene lists read by software from the paper's tables and supplementary files (Rummagene). Names were converted to human gene symbols, whatever the organism studied; row order is not kept.

Column: nutrients-16-02673.nxml-Table_2-Gene_Name
Genes (5): APOE, BCO1, FTO, MTHFR, TCF7L2
